Gene lists read by software from the paper's tables and supplementary files (Rummagene). Names were converted to human gene symbols, whatever the organism studied; row order is not kept.

Genes (31): CCL2 CCL3 CCL4 CCL5 CCR2 CCR3 CCR4 CCR5 CXCL10 CXCL8 IFIT5 IFNA1 IFNAR1 IFNB1 IFNG IL10 IL18 IL1B IL2 IL23A IL23R IL2RA IL6 IL7 ISG15 MMP2 MMP9 RPL13 TGFB1 TICAM1 TNF
Column: mmc1.docx-0-Unnamed_0

Paper: PMC11087979
